Paper: PMC9118867
Source: Rummagene, which extracts columns of genes from supplementary tables. Genes are given as human symbols even where the study used another organism, and not in the table's order.

Column: 13045_2022_Article_1284.nxml--Target
Caption: Currently, **1**  Antibody-based therapies approved or under review for haematological or transplant-related disordersCD3GPIIb/IIIaIL-2RCD20HER2CD33CD52C5CD30DabigatranCD19, CD3CD38SLAMF7CD22Factor Ixa, XCD62CD79bBCMACD19MASP-2BCMA, CD3
Genes (12): SELP, SLAMF7, CD22, ERBB2, TNFRSF17, TNFRSF8, MASP2, CD38, CD19, C5, CD52, CD33
